Paper: PMC7886356
Gene lists read by software from the paper's tables and supplementary files (Rummagene). Names were converted to human gene symbols, whatever the organism studied; row order is not kept.

Column: mss-53-496.nxml--Outcome; mss-53-496.nxml--Unnamed_0
Caption: between changes in physiological outcomes and changes in inflammatory markers are shown in Table **5**  Pearson product–moment correlations between changes in physiological outcomes and changes in inflammatory markersCASP-8CCL17CD8aCD40-LCSF-1CXCL9DCNEGFICOSLGIFN-yIL-6IL-10MIC A/BTRAIL
Genes (10): CCL17, CD40LG, CSF1, CXCL9, DCN, EGF, ICOSLG, IL10, IL6, TNFSF10

Column: mss-53-496-s003.docx-0-Supplemental_Digital_Content_2_Exercise_effects_on_92_different_cytokines
Caption: SUPPLEMENTARY MATERIAL
Genes (53): ADA, ANGPT1, CA9, CCL13, CCL17, CCL19, CCL2, CCL20, CCL23, CCL3, CCL4, CCL8, CD244, CD27, CD4, CD40, CD5, CD70, CD83, CD8A, CRTAM, CSF1, CX3CL1, CXCL1, CXCL10, CXCL11, CXCL13, CXCL5, CXCL9, DCN, EGF, GZMA, GZMB, GZMH, HGF, HMOX1, ICOSLG, IL18, IL6, IL7, KLRD1, LAMP3, MMP12, MMP7, NCR1, PDCD1, PDCD1LG2, PTN, TEK, TNFRSF14, TNFRSF9, TNFSF10, TNFSF12
